Paper: PMC9673362
Gene lists read by software from the paper's tables and supplementary files (Rummagene). Names were converted to human gene symbols, whatever the organism studied; row order is not kept.

Column: 12967_2022_3750_MOESM4_ESM.xlsx-Sheet1-Gene_id; 12967_2022_3750_MOESM4_ESM.xlsx-Sheet1-Gene_name
Caption: in Fig. 5A. An enriched peak was detected around the stop codon region of TLR**4**  Additional file 4. The 23 genes differentially expressed in both the transcriptome and methylation sequencing for MM cells transfected with sh-HNRNPA2B1-8226 and the control sh-NC-8226
Genes (23): AHNAK, APOL2, ARHGAP17, BMF, BMP2K, DDX18, DUSP5, HEXIM1, HLA-DRA, HSPA1B, HSPD1, KCNH2, MX1, NRCAM, PBXIP1, PLEKHO1, RAPH1, RASSF2, RNF187, SPP1, STS, SYNGR2, TLR4

Column: 12967_2022_3750_MOESM1_ESM.docx-0-Gene
Caption: Total RNA was isolated using Trizol Reagent (Invitrogen, USA). cDNA was synthesized from **1**  Additional file 1: Table S1. Primers used for qRT-PCR
Genes (12): ALKBH5, FTO, GAPDH, IGF2BP1, IGF2BP2, IGF2BP3, METTL14, METTL3, WTAP, YTHDF1, YTHDF2, YTHDF3
